Source: Rummagene, which extracts columns of genes from supplementary tables. Genes are given as human symbols even where the study used another organism, and not in the table's order.

Genes (15): CXCL8 PPARG CXCL1 HGF MMP9 EPCAM THY1 CD86 IL1B BMP2 PTGS2 PECAM1 IL6 CDH1 SELL
Column: 1677-6119-ibju-47-04-0843.nxml--Closeness; 1677-6119-ibju-47-04-0843.nxml--Radiality
Caption: cytoHubba, the top 15 Hub genes identified by each ranking method are shown in **Table-3**  The top 15 hub genes resulting from each ranking methodPECAM1PTGS2MMP9BMP2THY1PPARGCXCL1CXCL8CD86IL6HGFSELLEPCAMIL1BCDH1

Genes (15): MMP9 CXCL5 CDH1 CD86 SELL IL18 CXCL1 CD19 PECAM1 PPBP IL6 HGF PTGS2 IL1B CXCL8
Column: 1677-6119-ibju-47-04-0843.nxml--Degree

Genes (15): CD86 PPBP IL1B PTGS2 IL6 CCL19 CXCL8 IL18 CCL21 CXCL1 PECAM1 MMP9 CXCL13 SELL CXCL5
Column: 1677-6119-ibju-47-04-0843.nxml--EPC

Paper: PMC8321495
